Paper: PMC5354764
Gene lists read by software from the paper's tables and supplementary files (Rummagene). Names were converted to human gene symbols, whatever the organism studied; row order is not kept.

Column: oncotarget-08-9696-s002.xlsx-FDR_0_678_probes-Unnamed_3
Caption: identified as the best discriminators. Of these, six were down- and three were upregulated (**Supplementary Table S3**)
Genes (454): SCN8A DENND2C SLC22A16 SLC7A10 MPV17L2 CCPG1 TMEM62 SFMBT1 EIF5A2 MT-ND2 MBOAT2 CBL SNX33 PBX4 MTFMT BECN1 HMGA1 MRS2 CHRNB1 TRIM34 ARFIP1 MYO9B HPDL SMG5 AGRN TERF1 XBP1 SLC2A4RG NUP188 COMMD5 SPATC1L ABHD8 ZC3H3 METTL15 CDK3 ADPGK BBS4 FCHO1 YBEY SPINK7 TPM1 FAM90A10 TBC1D24 KAT6B SYT13 LAGE3 PDCL2 DENND4A POC1B HIF3A MED11 ZNF507 ARPP19 CIAO2A HM13 TM9SF4 GPS1 APIP COG3 ST8SIA5 ALG2 CD44 H1-4 WBP4 CARMIL2 SEC11A PPAN WDTC1 PPP2R3A AP4E1 WDR53 SPDEF CBY1 ZNF257 ICE2 CC2D1A PCSK1N SNRPN MIDEAS RNF20 COL11A2 CCDC32 DPP8 HGH1 TUBGCP3 C6orf136 ABCF3 TSN TJP2 ANKFY1 SLC52A2 ERCC6 GNAQ TP53BP1 MTG2 FAM90A1 CELSR3 FGF12 NR2C2AP PDCD7 ZYG11A NCOR1 SECISBP2 EMC7 CDK9 POLR2H NOL9 COX6B1 NCOA6 ZNF707 KCNQ3 ME2 C19orf12 PDCD5 XPA MTBP GDF1 TVP23B NEIL2 RYR1 LSG1 CDK16 FBXO3 KRTAP4-7 SPG11 KLF3 TMEM108 LEMD2 NKX2-5 HUWE1 RRP1 GTF2A2 CASKIN2 BCAM RNF111 CEP120 USP3 FAM120A AMN AHDC1 DCAKD TMEM170A KIF13A XPNPEP3 MESD TRAPPC9 C1orf167 FAM219B OSBP CDC42 ARFGEF2 CLCN2 MAP2K1 SPRED1 ACTL8 GPATCH1 MNX1 CDKN2A SNURF CADPS2 CIAO1 BMP7 MTSS1 GOLM2 ZNF790 SLC6A14 TMIE FKBP4 UBTD1 LMO1 PSMD8 ROMO1 TAF8 PIP5KL1 RAB39B BSN UBR1 NDUFB9 RAB27A TRIM68 ELAPOR1 PTP4A3 RHEB ARIH1 SQOR NTF4 PHF6 ZC3H7A CLDN9 TIMM50 ERBIN MAP6D1 BTBD1 SLC37A3 ADH1C MRPL52 RPL4 CLDN6 CAPN2 BOP1 NOC2L DDB2 USP31 ADRM1 OBSCN SNTA1 TLE5 HADH SNRNP200 BRME1 PTPN23 DDX27 S100A1 ABCG4 FKBP5 HOMER3 HENMT1 AFG2B EYA4 TNPO2 MRGBP EXOSC4 C20orf204 TRPM7 FBXO2 KIF13B FAM90A9 NLRP7 H3C2 STIM2 RSL24D1 AEN YEATS2 PGAM2 ALG3 DPEP3 MAPK6 TIMP2 KATNBL1 GRAMD2B TLCD5 MAST1 MTUS1 PIGB ABCA4 GOLM1 L3MBTL1 DNAJC25 UCHL1 RIF1 ABHD1 AKNA PNMA5 ATAD3B NANS F8A1 ILRUN CALR UBE2O AHCTF1 RFNG CCSAP CLEC10A GCNT3 DTWD1 NT5E TIGD5 PRKCI OVCA2 SH2B2 RPL7A EMC4 OXSR1 OGG1 RAB9B CNTRL WWP2 POLR3A HGS CILP2 PRRG1 FLII AURKAIP1 SKIC2 TOLLIP ELOVL3 METAP1 PAF1 EIF2AK2 KIF5C JAK2 MRPS27 PAFAH1B1 BCAP31 BCORL1 ETS2 TUT7 LRRN1 SUCLG2 ALDH1A3 CDH6 MIEN1 SAXO6 KLHL24 EDA RALBP1 UQCC2 PSMA4 TSTD2 TRIM13 NDUFAF1 ISCA1 NIPSNAP3B CCNE1 DUS3L ARHGAP28 SLC6A13 RPL31 PHC3 MCM8 PTK2 PRMT3 SLC9D1 PKN1 PFDN6 ERC1 LIN37 FAM24B CD1C MED26 MED31 NPTN PTPN9 MNMIP1 NUP98 CEACAM1 HERPUD1 RHCE NFKB1 ARMC8 IL18R1 RPAIN FOXP4 GON4L SLC24A1 ADAM17 SKI SNX1 PLPP5 POP4 CRTAC1 CCDC124 GOLGA1 MYH6 GH2 TOR1AIP2 EIF3J WNK3 TANC2 MTCP1 TLCD3A EHMT2 MYT1 CLPX ZFYVE16 PNMA3 LY6K PABPC1L DDX39A MLX UBE2V1 USE1 RTL8A TMEM38A MYO1E SRSF12 PDGFC FAM3A BTF3 L1CAM SOCS6 C19orf53 TBL1XR1 KHDC1 NFKBIL1 UFM1 CATSPERQ MEF2B ALAD ZFTRAF1 PBX2 ZNF106 PARVA USP8 SH2D2A NHS SEC61A2 LIMA1 PSMD5 ABCD1 CATSPERT SS18L1 SNAP23 KCNIP3 AP3B2 BAG1 PER2 H3C7 INO80 ACR CD1E THAP8 PLCD4 MRPL47 RPS27L SEC16A ALG5 GLE1 EEF2 KIFC2 TRMO STX1A ZNF609 DOCK3 AGO2 A1BG RMDN3 TRIP4 UBE3A CYFIP1 TANK GGN CLPP SLTM AKAP8 TRIM46 ATOSA GPRIN2 ZNF586 FKBP15 CELF4 STAT3 PLAG1 BNIP2 PIERCE2 CRTC3 PSMD7 MT-ND1 PRSS50 ALK NACC1 YBX2 TAX1BP3 ZNF311
